Gene lists read by software from the paper's tables and supplementary files (Rummagene). Names were converted to human gene symbols, whatever the organism studied; row order is not kept.

Genes (5): BAG6 C6orf47 CLIC1 GPANK1 PRB3
Column: archdischild-111-1.nxml-Table_3-Sample

Paper: PMC12772567
